Gene lists read by software from the paper's tables and supplementary files (Rummagene). Names were converted to human gene symbols, whatever the organism studied; row order is not kept.

Genes (7): CELSR2, LDLR, ABCG8, APOB, APOE, HFE, PCSK9
Column: ijms-25-10038.nxml-Table_2-Gene

Paper: PMC11432653
